Paper: PMC12418683
Gene lists read by software from the paper's tables and supplementary files (Rummagene). Names were converted to human gene symbols, whatever the organism studied; row order is not kept.

Column: 12860_2025_551_MOESM4_ESM.pdf-4-Unnamed_0
Genes (7): MINDY3, OAT, EIF4A3, SF3B6, TTLL4, TTLL1, TTLL12

Column: 12860_2025_551_MOESM4_ESM.pdf-4-Gene
Genes (7): TTLL4, TTLL11, TTLL7, TTLL3, TTLL1, TTLL5, TTLL12

Column: 12860_2025_551_MOESM5_ESM.xlsx-AGBL5_vs_Control_GFP-Symbol
Genes (889): FABP1, AGRN, MAT2B, AIMP1, SART3, CD44, TUBB4B, NME1, P4HB, RSL1D1, PLG, ERLIN1, ANXA2, CAPZA1, ATP2A2, PTGES3, ACOT9, RAB5C, NUMA1, ATP5ME, PSMD2, ACAT1, RPS8, EXOC1, GNL3, DHX36, MX1, XRCC6, PSMC3, RPS6, RPL37A, NSF, COXFA4, TUBB4A, LPP, C8orf33, EXOC4, DHRS3, MRTO4, KANK2, NUBP2, PFN1, MRPL14, CAPN1, MYO1B, COPE, UBA6, RPL22, SPATS2L, RPL36A, GLIPR2, MDH2, TRIP6, GCN1, AHCYL1, KHSRP, SFPQ, MCMBP, CSRP1, COMT, PARP4, DPYSL4, RABGGTB, RANBP9, SULT1A3, PDLIM7, MYL12B, ALYREF, PURB, P3H4, LOX, MAZ, UBXN4, RPS2, CCT6A, EIF4EBP1, TFG, TSLIG3A, MYL9, UQCRC2, EDC4, PHGDH, SRSF3, PRDX2, TOP1, BZW1, TICAM2, CSE1L, IPO5, HNRNPF, SND1, TMEM123, CFL1, ETHE1, PVR, SYNCRIP, TRIM28, RALA, SLC25A6, RPLP1, YWHAZ, SDC4, VDAC2, ATP5PD, DSTN, PSMD3, STOML2, ATOX1, PCYT1A, COL5A1, SFXN1, USP17L3, RPS28, VDAC1, PSMD1, HRNR, C1QBP, DNAJC10, KRT5, PABPC1, RPS12, UGDH, HSPG2, RARS1, MYH10, CTTN, RPS3A, SNRPD2, PSMC2, PTTG1IP, DDX5, SRP14, MGST1, UBE2L6, LARP1, SLC2A1, FN3KRP, EWSR1, RPS26, EXOSC3, ABI1, UBR4, PSMD14, EIF5A, DPYSL2, RHOC, CAPZA2, MKRN2, NAA30, SCAMP3, AHSG, BAG2, S100A6, IFIT3, TUBB, DCAF16, NEK9, LUC7L2, VDAC3, ASCC2, RPL17, CLIC1, CIAPIN1, EIF2S2, CLTA, DCD, PSMC4, GSPT1, DDX3X, HNRNPA2B1, KARS1, TUBA1C, P4HA2, APOL2, LMAN1, TUBB6, RPS17, WFS1, MBNL1, DUT, USP9X, MT1E, CTSK, TXNDC12, ISOC2, MMP14, RPL37, HNRNPH1, CARHSP1, DDX1, KIF2A, MTHFD1L, PSMD9, STAT2, SUN2, RPL24, ZC3HAV1L, TUFM, RPL34, RTN4, TXNDC5, PDLIM4, HMGA1, HNRNPM, MAP1B, FAU, CCT2, DNPEP, RPS13, ITGAV, GNG12, TMED9, MAPK1IP1L, RPS4X, KIF5B, RPL35, SRPRA, RPS20, SLC25A13, LBR, CAPZB, FARSA, FLII, SELENOK, PYCR3, MARS1, PON2, CNN2, ZC3HAV1, RTCB, ABCD3, RNPEP, LARP4, HNRNPA0, LSM12, HSD17B12, LRRFIP1, ZYX, YWHAQ, SEC22B, TRIM25, YTHDF2, YBX3, RPS3, RPL4, SRP54, AIP, PRPF19, RPS9, HNRNPR, RLIG1, CDK11B, EBP, RAB34, LASP1, CALM1, COPB2, PDLIM2, HERC6, NCEH1, DDX21, FXR1, RPL19, SERBP1, RPN1, QARS1, XRCC5, RPL27, CBR1, RPS23, PLAUR, RPL30, HLA-B, H2BC5, NIPSNAP1, AHNAK, SGPL1, VIM, SDC2, MVP, ENO1, MATR3, KBTBD11, PYM1, MYEF2, DECR2, PARP9, TAPBP, COX5B, DYNC1I2, RPL38, DYSF, RAB38, PLIN2, PDIA3, HSPA1A, DNAJA3, RPL29, RPL11, OAS3, OCIAD2, OAS2, SCCPDH, GNAI2, LARS1, RAB10, DBNL, HSP90AA1, SPCS2, TPP2, SRP9, PCBP2, NAMPT, MTCH2, TFAM, MAP7D1, TUBB3, RAB18, SRPK1, PTDSS1, YWHAB, YWHAG, LAP3, EGLN1, PDLIM5, CD151, ESYT1, RCC2, EXOC3, PPME1, H1-4, SLIRP, EIF2S3, MT1H, HSPA9, DTX3L, STAT1, TCP1, RACK1, EIF2S1, IRF2BP2, TMEM109, ATP5PB, TRIM22, NUP155, SFXN3, RPL10A, PRKDC, ILF2, ITGB1, DNAJA1, EEF1A1, FHL3, RPL10, PKM, SEMA3C, TSR1, EHD4, DSP, CSNK2B, MT1X, CHMP1A, FLNA, NMD3, GFPT1, GPAA1, SEC16A, RPL35A, ANKDD1B, SMTN, LRRFIP2, YWHAE, HSD17B4, TES, RPL32, MYL3, RPSA, CTSC, UBA52, H1-10, TK1, USP10, SMC4, RBM39, NAP1L1, CLTC, EEF1B2, SHC1, CKAP4, IKBKB, ACTBL2, CBX3, SLC25A3, CSRP2, HSPB1, TAGLN2, OPA1, PXN, CAPRIN1, ERO1A, HNRNPUL2, RPL15, PLEC, HNRNPUL1, GNB1, RPN2, EPRS1, DNAJB4, EXOC5, TPD52L2, RPL18A, SSR4, RPS24, RPS18, STAU2, MAP4, RAB5A, ADRM1, UBTF, PRSS23, NASP, EIF5B, SEC23A, RPS27, RPAP3, GMDS, SBSN, RPS15, AKR1C1, TEP1, PFKL, ATIC, PHB2, HSPB8, SEC24C, COL18A1, NRAS, DHX9, HSP90AB1, RPS6KA4, RPS21, H1-2, TMPO, UTS2, IGF2BP1, RPL21, CCN1, ATP1A1, SLC16A3, GAPDH, PUM1, FUBP1, RBM3, SH3GL1, MICAL2, HNRNPA1, MYH9, ABHD12, TRIP4, NEDD4L, SEC24B, H2AZ1, KRT7, DARS1, PLOD1, RALYL, LRPPRC, PDK1, RPL12, RAB7A, RAB1B, DYNC1H1, RAP1B, EPS8L2, CCT7, HSDL2, ZFP36L1, CANX, SMAP1, MYO1C, G3BP1, RPLP0, VAT1, FAM162A, YWHAH, TPM3, RPL18, HNRNPAB, PSMA1, TNPO2, NPM1, ELAVL1, SPTLC1, CAVIN1, MALT1, COX17, MYOF, CLASRP, P3H3, PSMA3, C11orf98, SEC61B, PAICS, LYSMD2, TOP2B, PARP1, RBMX, PFKM, MAT2A, SRPRB, LAMC1, IDH1, TRMT112, PSMD6, UQCRQ, PHB1, OSBPL8, FKBP8, KRT16, EIF4E, CCT5, FASN, PSMA5, PLEKHA2, HLA-A, RPS5, MTHFD1, ZC3H14, DDOST, RPS14, PELO, HDAC6, RRBP1, LANCL3, RPL7, RAB1A, HNRNPD, FHL2, PWP1, PLP2, PSMA6, AAMDC, MCM5, SLC25A1, RPL36, CNOT12, TNS3, RPL23A, RIOK3, AXL, SMC2, KRT8, TGFB1I1, MYL6B, GPC1, PSME3, CPNE7, PIH1D1, TMOD3, KRT14, LANCL2, UQCRC1, DECR1, GPC4, MYL6, PFDN2, ACOT7, SLC25A22, MTDH, ATP5PO, PGAM1, NFU1, THBS1, PABPN1, HDLBP, MRPS14, GLG1, DHX30, RPS19, CDK18, EEF1G, MT-ATP8, NUBP1, TXNL1, GET4, LONP1, H2BC12, ITGA3, RPL39, PGAM5, UFL1, ARPC4, TBL2, RAB2A, CAD, AP2M1, DIPK2A, EEF2, ERAP2, COPG1, SF1, CSK, HELZ2, MVD, IFIT1, ILF3, PTGES, TCOF1, MIF, COX5A, TKT, RPL26, ACACA, RPS7, RHOA, SQOR, EGFR, RPL31, AGTRAP, UQCR10, CRKL, AP2A1, CCS, TMEM165, PSMC1, NEK7, RUVBL1, DCTD, WASF2, CRYAB, METAP1, PARK7, GART, BOLA2, HSPD1, GTF2I, PTBP1, ALKBH4, TOR4A, KRT18, PSMB1, SRRM2, PCGF3, CNBP, ACP1, EIF2B4, ACTC1, HNRNPK, H3C1, MYH11, TUBB2A, CALD1, NAV1, RPS29, TUBA4A, URI1, MCM3, RPL3, RPL5, CYFIP1, SNAP23, TOMM20, HINT1, SRP72, GCLM, ITGB5, DDRGK1, RPL22L1, H4C1, RAB14, PSMA2, HIGD1A, RPS10, RCN2, ASPH, YBX1, COX4I1, TFRC, RUVBL2, CORO1C, GIGYF2, ATP2B4, POLR1G, IGF2BP2, ATL3, CYB5R3, PRRC2A, RANGAP1, PSMD11, SLC7A5, MT1F, PPP2R1A, RPL23, PDIA6, SPTLC2, SEC61A1, GNB2, TECR, FLNB, PSMC6, DNAJA2, CCT8, CAND1, EPPK1, PCBP1, PLPBP, RPL27A, PFAS, BSG, PSMA7, HNRNPA3, ATAD3A, IKBIP, DHRS2, FBN1, CXorf38, RPL13A, TPM1, RPL7A, ACTB, MT2A, ARL6IP4, FARSB, ARHGEF2, ZNF706, CD99, HADHB, CCT4, SF3B6, PGK1, MBOAT7, PALLD, BRK1, PFN2, RTN3, NTMT1, COPA, SQSTM1, PGRMC2, COASY, ASCC3, PYGB, CA9, USP5, LRRC59, ACLY, GANAB, TPM4, HSPA1L, H2AC4, SSR3, SLC25A24, ANAPC7, ITGA5, G3BP2, AIMP2, RPL6, HSPA8, GALNT2, DDX17, DDX60, RPL13, HNRNPDL, TRIP12, RAC1, IARS1, RPS15A, RPS25, TAF15, TGFBI, PURA, PPA1, LGALS1, ATP13A1, FXR2, HNRNPC, EMD, PABPC4, SLC25A11, NT5DC2, FLNC, LMCD1, FUS, WBP2, RBBP4, SH3GLB1, CCT3, RPS16, ZRANB2, SURF4, DEK, ALDOA, ACADVL, ATG2A, PLIN3, CNN3, CHLSN, H2AC11, FGF2, PRX, CAPN2, RPL9, HSP90B1, MBNL2, RNH1, CBR3, EZR, MPDU1, TPM2, SPCS3, RPS27L, KRT6A, PSME2, PML, TMED10, RPS11, PFKP, SERPINH1, RPL28, NID1, HDAC10, IGFBP7, RIPK1, RPL26L1, CHD4, BAX, AGBL5, ATP2C1, COX6B1, SGTA, MYD88, PSMD12, ELOVL1, SAMHD1, RHOG, IRS2, PPP2CB, SFMBT2, RBM14, RPLP2, FAM120A, RPL36AL, CAPNS1, HMOX2, SLC3A2, RAB11A, CTPS1, RPL8, NUCLEOLIN, VKORC1, NONO, CDK1, CDC42, SLFN5, CERS2, ATP5F1C, P4HA1, AMPD2, HADHA, NUDT16L1, ITPR3, HSPA5, LOXL2, SRSF1, SRSF6, PDLIM1, F2, LAMA4, VAMP3, GMPS, UPF1, IMMT, ATP5F1A, LMNA, RFC2, PGRMC1, GLCE, PRKRA, ATP5F1B, SLC25A5, CHCHD3, A2M, LAMB1, COL11A1, NIPSNAP2, RPL14, HNRNPU, ACSL4, ATP5F1D
